Source: Rummagene, which extracts columns of genes from supplementary tables. Genes are given as human symbols even where the study used another organism, and not in the table's order.

Genes (1596): AARS1, ABCA5, ABCB1, ABCC5, ABCD1, ABCF1, ABHD5, ABHD8, ABI3, ABLIM3, ACAA2, ACADM, ACO1, ACO2, ACOT8, ACSL1, ACSL5, ACTL6A, ACTN1, ACVR1B, ADA, ADAR, ADARB2, ADCY2, ADD3, ADGRG1, ADGRG3, ADGRG5, ADK, ADPGK, ADRB2, ADSS1, AEBP2, AFG3L2, AGA, AGPAT2, AGTPBP1, AHCYL1, AKR1B1, AKR1C4, AKR7A2, ALCAM, ALDH18A1, ALDH3A2, ALDH9A1, ALDOC, ALG9, ALKBH5, ALPG, ALPK1, ALPL, ANK3, ANKAR, ANKRD9, ANPEP, ANXA11, ANXA2, ANXA7, AP1B1, AP1S1, AP2A2, AP2B1, AP2M1, AP4M1, APBA2, APLP2, APOBEC3F, APOBEC3G, AQP10, AQP6, ARF3, ARFGEF1, ARHGAP11A, ARHGAP17, ARHGAP21, ARHGAP26, ARHGAP9, ARHGEF11, ARHGEF18, ARHGEF3, ARID1A, ARID3A, ARK2C, ARL1, ARL16, ARMC6, ARMCX2, ARRB2, ARRDC3, ASCC1, ASGR2, ASMTL, ASPH, ASTE1, ATF1, ATF5, ATG10, ATG16L2, ATG9A, ATP11B, ATP11C, ATP1B1, ATP5F1A, ATP5PB, ATP6V0A1, ATP6V0B, ATP6V0E1, ATP6V1C1, ATP8B2, ATXN10, AUTS2, AVEN, AXIN2, B3GNT5, B3GNT6, BAG1, BASP1, BATF2, BAZ1A, BAZ2B, BCAP29, BCAS4, BCL10, BCL11B, BCL2A1, BCL2L12, BCL7B, BCL9, BEX3, BICD2, BIRC2, BLCAP, BLVRA, BMP6, BNIP2, BRD2, BRD7, BRD9, BRI3, BRWD3, BSG, BST1, BTBD1, BTBD10, BTBD6, BTBD7, C1GALT1C1, C1QC, C3, CA5B, CAB39, CACNA1E, CACNA2D2, CACNB3, CACYBP, CALM1, CAMK2D, CAMTA2, CANT1, CANX, CAPN12, CAPZA2, CARD11, CAVIN2, CBL, CBLB, CBLL1, CBS, CBX6, CBY1, CCDC28B, CCDC57, CCL28, CCL5, CCNC, CCND1, CCNQ, CCPG1, CCR7, CCT4, CD160, CD1E, CD2, CD200R1, CD247, CD300A, CD3D, CD3G, CD40LG, CD59, CD6, CD69, CD7, CD81, CD83, CD86, CD8A, CD96, CDA, CDC16, CDC34, CDC37, CDC42SE1, CDC50B, CDIPT, CDK4, CDK6, CDK9, CDKN1B, CDKN1C, CDKN2B, CDKN2D, CDS2, CDV3, CDYL, CEACAM1, CEMIP2, CENPB, CEP63, CETP, CFAP74, CFL1, CHCHD1, CHD4, CHD7, CHN1, CHRNA10, CIAO1, CIB1, CIRBP, CKAP2, CKAP4, CLCC1, CLCN3, CLDN18, CLDN23, CLDND2, CLEC1A, CLEC4D, CLIC3, CLIC4, CLIP2, CLK4, CLN6, CLTB, CNDP2, CNFN, CNGB1, CNIH2, CNN3, CNOT2, CNOT3, COL9A2, COLQ, COMT, COP1, COPA, COPE, COPS6, COPS7A, COPS8, CORO1C, CORO7, COTL1, COX10, CPA3, CPNE5, CPSF4, CRAT, CRBN, CREB5, CRLF3, CRTAP, CRTC2, CRYZ, CSE1L, CSF1R, CSF3R, CSNK1E, CSTF2, CTDP1, CTF1, CTH, CTLA4, CTSD, CTSK, CTSO, CTSW, CUL1, CUL4B, CUTC, CWF19L1, CX3CR1, CXCR3, CXCR4, CXCR6, CXXC5, CYB5R1, CYB5R2, CYB5R4, CYBA, CYFIP2, CYP20A1, CYP27A1, CYP4F3, CYTL1, DAAM1, DAP, DAPK1, DARS1, DBR1, DCK, DCP2, DCTN2, DCTN4, DDHD2, DDIT4, DDX19B, DDX46, DEDD, DENND3, DENR, DET1, DEXI, DFFA, DGAT1, DGCR2, DHRS3, DHRSX, DHTKD1, DHX15, DIP2B, DISP1, DLG3, DLG4, DMAP1, DNAJA3, DNAJC3, DNAJC5, DNAJC8, DNM2, DNM3, DNMT1, DNTT, DOCK11, DOCK2, DOCK8, DOCK9, DOK3, DPP7, DPYSL2, DPYSL4, DSC2, DTWD2, DUSP10, DUSP19, DUT, DYNC1I2, DYNC2I1, DYNLL2, DYRK2, E2F3, E4F1, EAF2, ECHDC2, ECSIT, EDEM1, EDEM3, EEF1A1, EFNA4, EHD1, EI24, EID3, EIF1AX, EIF1AY, EIF2AK4, EIF4EBP2, EIF4H, EIPR1, ELK4, ELOF1, ELP3, ELP4, EMD, EMP1, EMP3, ENO1, ENPP4, ENPP5, ENSA, ENTPD1, EOMES, EPHB1, EPHX2, EPRS1, ERCC1, ERCC5, ERGIC2, ESCO1, ESRRA, ETS1, EVI5L, EVL, EWSR1, EXOC1, EXOC6, EXOSC1, EXOSC10, EXOSC2, EXOSC6, EXTL3, F13A1, F2RL3, FAHD2A, FAM111A, FAM3B, FAM3C, FAM43A, FAM8A1, FANCE, FASLG, FASN, FASTKD3, FBL, FBLN5, FBXO11, FBXO21, FBXO3, FBXO32, FBXO38, FBXO8, FCAR, FCGBP, FCGR1A, FCHO1, FCHO2, FCRL3, FEM1C, FEZ1, FHOD1, FIS1, FKBP11, FKBP14, FKBP3, FLII, FLOT1, FLT3LG, FNDC3A, FNTA, FOLR3, FRY, FSTL4, FUBP1, FUBP3, FUCA2, FUNDC2, FURIN, FYB1, FYN, GAA, GAB2, GADD45GIP1, GALNT12, GALNT3, GALNT6, GALT, GAPVD1, GATA3, GATAD2B, GBA2, GBF1, GCA, GCH1, GDI1, GEMIN4, GEMIN8, GFOD1, GFRA2, GFUS, GGA1, GGT1, GHITM, GIMAP1, GIMAP4, GIMAP6, GK, GLA, GLCCI1, GLG1, GLO1, GLRX5, GLUD1, GM2A, GMCL1, GMDS, GMFG, GMIP, GMPR2, GNA13, GNAI2, GNAI3, GNB2, GNB4, GNG11, GNL1, GNLY, GNMT, GNPDA1, GNPDA2, GOLGA1, GORASP1, GORASP2, GP6, GP9, GPBP1, GPBP1L1, GPR162, GPR174, GPR18, GPR68, GPSM3, GRINA, GRIPAP1, GRK6, GSPT2, GTF2H3, GTF3C5, GTPBP3, GTPBP4, GTPBP6, GZMA, GZMB, GZMH, GZMK, GZMM, H1-0, H2AC8, H2AJ, HAL, HARS2, HBZ, HCST, HDAC1, HDAC6, HDAC8, HEATR1, HECA, HECTD1, HECW2, HERC4, HGD, HIBADH, HIC2, HIF1AN, HIGD2A, HIRIP3, HK3, HLA-DMA, HLA-DMB, HLA-DPA1, HLA-DPB1, HLA-DQA1, HLA-DQB1, HLA-DRA, HLA-F, HMG20A, HMGN1, HMGN4, HOMER3, HOXB2, HOXB4, HOXC4, HPS3, HPS6, HSD17B12, HSD3B7, HSDL2, HSF2, HSPA5, HTATIP2, HYCC2, ICA1, ICAM2, ICMT, ICOS, ID2, IDH3B, IDI1, IER5, IFRD1, IFT38, IGF2BP2, IGF2BP3, IGSF6, IK, IKBKB, IKZF3, IL12RB1, IL21R, IL23R, IL2RA, IL2RB, IL2RG, IL32, IL4R, ING2, ING3, INPP4B, INPP5A, INVS, IPO13, IQCK, IQSEC1, IRAG2, IRAK2, IRF8, ITCH, ITGA2B, ITGAX, ITGB3, ITGB7, ITM2A, ITPK1, ITPR3, IVNS1ABP, JAK2, JAML, JTB, KBTBD3, KBTBD7, KCNA3, KCNE3, KCNG1, KCNJ15, KCNK6, KCTD2, KCTD5, KHSRP, KIAA0319L, KIAA0408, KIAA0513, KIAA0753, KIDINS220, KIF1B, KIF27, KIF5C, KIFAP3, KIR2DL3, KLF10, KLHDC8B, KLHL21, KLHL22, KLHL3, KLRB1, KLRD1, KLRF1, KLRG1, KMT5A, KPNA4, KPNA6, KRIT1, LAG3, LAIR2, LAPTM5, LAT2, LBH, LBR, LCK, LCMT1, LCOR, LDAF1, LDHA, LDLRAP1, LEFTY1, LEMD2, LETMD1, LFNG, LGR6, LHFPL2, LILRA5, LIMS2, LIN7A, LIPT1, LITAF, LIX1L, LLGL1, LOXL4, LPGAT1, LPIN1, LPXN, LRFN3, LRIG1, LRRC41, LRRC8A, LRRFIP1, LRRK2, LSM10, LSM2, LSP1, LST1, LTA, LTB, LUZP1, LY6H, LY9, LY96, LYAR, LYPLA1, LYPLA2, LYST, M6PR, MAF1, MAFF, MAFG, MAGED1, MAGEE1, MAK, MAN1C1, MAN2A2, MAN2B1, MAN2B2, MAP1LC3A, MAP1LC3B, MAP2K4, MAP3K11, MAP3K12, MAP3K2, MAP3K8, MAP4K1, MAP4K4, MAPK7, MAPK8IP1, MAPKAPK2, MAPRE1, MARK2, MAT2B, MATK, MBD6, MBIP, MBNL1, MBOAT1, MBOAT2, MCM3, MCOLN1, MCOLN2, MCPH1, MCRS1, MDH2, MEFV, MEGF9, METTL27, METTL9, MFGE8, MFN2, MGAM, MGAT2, MGRN1, MICAL1, MICAL2, MIF4GD, MINDY1, MINPP1, MIX23, MKLN1, MKNK1, MKRN3, MLF2, MLLT10, MLLT6, MMD, MOAP1, MOCS2, MON1B, MPP1, MRFAP1L1, MRPL19, MRPL37, MRPS30, MRPS6, MS4A2, MS4A7, MSH3, MSN, MTA2, MTF1, MTFMT, MTHFD2L, MTMR3, MTMR4, MTO1, MTPN, MTSS1, MVP, MXD1, MYD88, MYL6, MYO1E, MYO1F, MYO5A, MYO9B, NAALADL1, NANS, NARF, NAT10, NBN, NBPF3, NCALD, NCF2, NCF4, NCK1, NCOA7, NCR1, NDEL1, NDFIP2, NDRG1, NDST2, NDUFA12, NEDD1, NELL2, NETO2, NEU1, NFE2L2, NFE2L3, NFIB, NFKB1, NFKBIE, NFRKB, NFYA, NHERF1, NIN, NIP7, NIPBL, NIPSNAP1, NKG7, NKIRAS2, NLK, NLRP1, NME7, NMUR1, NOL11, NOL8, NOP53, NPC1, NPL, NPLOC4, NR1H3, NRBP1, NRDC, NRGN, NSUN4, NT5C, NT5C2, NT5M, NUBP1, NUCB1, NUDC, NUMB, NUP107, NUP214, NUP35, NUP54, NUP62, NUP88, NXT1, OCIAD2, ODC1, OGA, OGFR, OGG1, OPN3, OPRK1, OS9, OSBP, OSBPL11, OSBPL2, OSBPL5, OSBPL8, OSCAR, OTUD5, P2RX1, P2RY10, P3H2, PACSIN1, PAF1, PAFAH2, PAICS, PAK1, PAK4, PAN3, PANX2, PAPOLA, PARG, PARN, PARP1, PARP3, PARP6, PARVB, PARVG, PAXIP1, PCCA, PCGF5, PCMTD1, PCNP, PCTP, PDCD6, PDE5A, PDE8A, PDE9A, PDGFA, PDGFRB, PDHB, PDLIM7, PDZD8, PEA15, PECAM1, PELI2, PEPD, PER2, PEX16, PEX5, PEX7, PFKFB2, PFKFB3, PGD, PGLYRP4, PGRMC2, PGS1, PHACTR2, PHACTR4, PHC2, PHETA2, PHF11, PHF2, PHF20L1, PHF21A, PHIP, PHKA2, PHTF1, PIGC, PIK3CD, PIK3R1, PILRA, PIM2, PINK1, PIP5K1B, PJA1, PJA2, PKN2, PLAA, PLAAT4, PLAC8, PLAU, PLCB2, PLCH2, PLD3, PLEKHA3, PLEKHF1, PLEKHO1, PLP2, PLPPR2, PLXDC2, PMM1, PMM2, PMPCB, PNPLA8, PNPO, PODN, POFUT1, POGK, POLA2, POLB, POLE3, POLM, POLR2A, POLR2G, POM121, PPARG, PPFIA1, PPIA, PPIF, PPIG, PPIL2, PPIL3, PPM1G, PPM1M, PPP1R10, PPP1R12A, PPP1R16B, PPP1R3D, PPP1R3F, PPP2R2B, PPP2R5A, PPP2R5E, PPP3R1, PPP4R1, PPP4R3B, PRAM1, PRCP, PRDM1, PRDM2, PRDM4, PRDX3, PRDX5, PREX1, PRF1, PRKCH, PRKCQ, PRKD2, PRMT1, PRMT5, PRNP, PROS1, PRPF4, PRPS2, PRPSAP1, PRR13, PRUNE1, PSENEN, PSMA1, PSMB10, PSMB7, PSMC1, PSMC2, PSMC4, PSMD13, PSPC1, PTBP1, PTCD2, PTGDR, PTGDS, PTGER2, PTGFRN, PTGS1, PTK2B, PTP4A1, PTPN4, PTPN6, PTPRCAP, PTPRE, PTPRM, PUM1, PURB, PUS1, PUS7L, PYGL, PYHIN1, QPCT, QRSL1, RAB11FIP3, RAB11FIP5, RAB18, RAB24, RAB27A, RAB28, RAB32, RAB33A, RAB33B, RAB35, RAB37, RAB5C, RAB8B, RAB9A, RABAC1, RABGEF1, RAD17, RAD23A, RALB, RALBP1, RALGDS, RAN, RANBP3, RAP2C, RAPH1, RAPSN, RASD1, RASGRP1, RASSF2, RASSF7, RB1CC1, RBBP4, RBCK1, RBM14, RBM25, RBM38, RBM4, RBM4B, RBM7, RBP7, RCE1, RCN2, RCSD1, RDH16, RDM1, RECK, RELCH, REPS2, RER1, RERE, REV1, RFC5, RFFL, RFX1, RFXANK, RGL2, RGMA, RGS1, RGS2, RHEB, RHOBTB1, RHOBTB3, RHOC, RHOT1, RIMS3, RIN1, RIN3, RIOK1, RMI1, RNASEH1, RNASEL, RNF10, RNF126, RNF130, RNF135, RNF141, RNF149, RNF24, RNF4, RNF40, RNF41, RNPC3, ROCK2, RORA, RPA2, RPL22, RPL24, RPL27A, RPL3, RPL30, RPLP0, RPLP2, RPS15, RPS16, RPS19BP1, RPS25, RPS29, RPS4X, RPS5, RPS6, RPUSD2, RPUSD3, RRAGA, RRAGD, RRAS2, RSPRY1, RTN2, RTN3, RUFY1, RUNX3, RXRA, RXRB, RXYLT1, RYR1, S100A10, S100A12, S100A8, SAE1, SAFB, SALL2, SAMD3, SAMD9, SAMM50, SASH1, SAXO6, SBK1, SCN9A, SCNN1A, SCRN1, SCYL2, SDF2, SDF4, SDHA, SEC14L1, SEC22C, SELENOO, SELENOT, SELP, SELPLG, SEMA3E, SEMA4A, SEMA4D, SENP2, SENP6, SERINC1, SERPINB1, SERPINE2, SERTAD2, SETBP1, SF3A3, SF3B3, SFT2D3, SGO2, SH2D1A, SH2D1B, SH2D2A, SH3BP4, SH3BP5L, SH3KBP1, SHOC2, SHROOM4, SIN3A, SIPA1, SIPA1L2, SIRPB1, SIRPG, SIRT4, SKAP1, SKAP2, SLAMF1, SLAMF6, SLBP, SLC12A2, SLC12A6, SLC12A9, SLC22A1, SLC24A3, SLC25A22, SLC25A28, SLC25A3, SLC25A36, SLC25A42, SLC25A43, SLC25A5, SLC27A3, SLC2A1, SLC2A4RG, SLC2A8, SLC35F2, SLC35H1, SLC36A1, SLC38A6, SLC3A2, SLC40A1, SLC41A3, SLC45A3, SLC45A4, SLC5A12, SLC5A8, SLC66A3, SLC6A13, SLC6A6, SLC6A9, SLC71A1, SLC9A8, SLK, SLMAP, SLU7, SMAD7, SMARCA5, SMARCD3, SMG7, SMPD2, SNAI3, SNAPC2, SNAPC5, SNIP1, SNRK, SNRPB, SNRPB2, SNRPN, SNU13, SNX1, SNX13, SNX15, SOCS2, SON, SORL1, SP3, SPAST, SPCS2, SPHK2, SPI1, SPOCK2, SPRY2, SQSTM1, SRCAP, SRF, SRP9, SRPK1, SRXN1, SS18L1, SSTR2, ST3GAL4, ST3GAL6, ST6GALNAC3, ST6GALNAC4, ST8SIA1, ST8SIA4, STAMBP, STAR, STARD8, STAT4, STAT5A, STAT5B, STK3, STK39, STK40, STRN3, STX10, STXBP2, STXBP5, SUCLG1, SUCLG2, SUGT1, SULT1A1, SULT1A2, SUPT4H1, SUPV3L1, SURF1, SUSD1, SUSD6, SVIL, SYK, SYNCRIP, SYNJ1, SYPL1, SYT11, SYTL2, SYTL4, TACC3, TAF1A, TAF1B, TAF1L, TALDO1, TAPBP, TAPBPL, TARP, TBC1D10A, TBC1D14, TBC1D19, TBC1D20, TBC1D7, TBXAS1, TCEA1, TCFL5, TCIRG1, TCTA, TDP1, TDRD1, TEAD2, TES, TESK2, TFAP2A, TFE3, TFPI, TGFA, TGFBR3, TGFBRAP1, TGIF1, THAP1, THAP11, THBD, THOC5, TIGD5, TIMP2, TIPE1, TJAP1, TJP2, TK1, TKT, TKTL1, TLE2, TLE3, TLE4, TLK1, TLK2, TLR1, TLR4, TLR5, TLR6, TM2D1, TM2D2, TM7SF2, TM9SF1, TMCC3, TMED10, TMED3, TMED4, TMEM11, TMEM121B, TMEM126B, TMEM134, TMEM14A, TMEM17, TMEM41A, TMEM45B, TMEM62, TMEM79, TMEM87A, TMEM88, TMOD3, TMPO, TNFAIP2, TNFAIP8, TNFRSF10B, TNFRSF18, TNFRSF1A, TNFSF15, TNIP1, TNIP3, TOB1, TOLLIP, TOMM22, TOMM34, TOMM40, TOPORS, TOR1A, TOR1B, TOR2A, TOX, TP53BP2, TP53I11, TP53I3, TP53INP1, TPM2, TPP2, TRA2A, TRAF1, TRAF3IP3, TRAFD1, TRAK2, TRAPPC2, TRAPPC6B, TREML1, TREML2, TRIB1, TRIM21, TRIM24, TRIM25, TRIM4, TRIM56, TRIM6, TRIM68, TRIM7, TRIP12, TRMU, TRPM4, TRPM6, TSC22D4, TSPAN18, TSPAN3, TSPAN31, TSPAN32, TSPOAP1, TSPYL1, TSPYL4, TSSK3, TTC16, TTC4, TTF2, TTL, TTLL4, TTN, TUBB, TUBB2A, TUBE1, TUT7, TXLNA, TXNIP, TXNL4B, TXNRD1, TYROBP, UAP1, UBA2, UBAP1, UBAP2L, UBE2A, UBE2D4, UBE2J1, UBE2N, UBE2R2, UBE2V2, UBE3B, UBE4A, UBE4B, UBIAD1, UFD1, UHRF2, UNC13D, UPF2, UPK3B, USF2, USP10, USP16, USP26, USP32, USP8, UST, UTP4, VAMP3, VAPA, VCP, VCPIP1, VDR, VEZT, VHL, VIPR1, VNN1, VPS16, VPS18, VPS29, VPS35, VPS37B, VPS4A, WAC, WASF2, WASHC5, WBP2, WBP4, WDR1, WDR25, WDR26, WDR4, WDR45, WDR54, WIPF1, WIPI1, WSB2, XBP1, XK, XKR6, XKR8, XPO6, XRCC2, XRCC6, XRN1, XYLT2, YARS1, YES1, YIPF1, YIPF3, YOD1, YPEL5, YRDC, YWHAQ, ZBTB16, ZBTB17, ZC3HAV1, ZC3HC1, ZCCHC17, ZCCHC8, ZCCHC9, ZDHHC12, ZDHHC13, ZDHHC17, ZDHHC18, ZFAND3, ZFP36L2, ZFP37, ZFP90, ZFYVE16, ZFYVE27, ZHX3, ZIC5, ZMAT3, ZMYM6, ZNF207, ZNF22, ZNF3, ZNF317, ZNF326, ZNF329, ZNF33A, ZNF341, ZNF346, ZNF394, ZNF395, ZNF438, ZNF502, ZNF532, ZNF549, ZNF570, ZNF580, ZNF585A, ZNF598, ZNF615, ZNF627, ZNF655, ZNF669, ZNF671, ZNF682, ZNF683, ZNF692, ZNF700, ZNF74, ZNFX1, ZSWIM1
Column: 8771129.f1.xls-Sheet1-DEGs_symbol

Genes (1359): ABCA5, ABCB1, ABCC5, ABCF1, ABHD5, ABHD8, ABI3, ABLIM3, ACAA2, ACADM, ACO1, ACOT8, ACSL1, ACSL5, ACTN1, ACVR1B, ADA, ADAR, ADARB2, ADD3, ADK, ADPGK, ADRB2, AEBP2, AFG3L2, AGA, AGPAT2, AGTPBP1, AHCYL1, AKR1B1, AKR1C4, AKR7A2, ALCAM, ALDH18A1, ALDH3A2, ALDH9A1, ALDOC, ALG9, ALKBH5, ALPK1, ALPL, ANK3, ANKAR, ANKRD9, ANPEP, ANXA11, ANXA2, AP1B1, AP1S1, AP2A2, AP2B1, AP2M1, AP4M1, APBA2, APLP2, APOBEC3F, APOBEC3G, AQP10, ARF3, ARFGEF1, ARHGAP11A, ARHGAP17, ARHGAP21, ARHGAP26, ARHGAP9, ARHGEF11, ARHGEF18, ARHGEF3, ARID1A, ARID3A, ARL1, ARL16, ARMC6, ARRB2, ARRDC3, ASCC1, ASGR2, ASPH, ASTE1, ATF1, ATF5, ATG10, ATG16L2, ATG9A, ATP11B, ATP1B1, ATP6V0A1, ATP6V0B, ATP6V0E1, ATP6V1C1, ATP8B2, ATXN10, AUTS2, AVEN, AXIN2, B3GNT5, BAG1, BASP1, BATF2, BAZ1A, BAZ2B, BCAP29, BCAS4, BCL10, BCL2A1, BCL7B, BCL9, BICD2, BIRC2, BLCAP, BLVRA, BMP6, BNIP2, BRD2, BRD7, BRD9, BRI3, BSG, BST1, BTBD1, BTBD10, BTBD6, BTBD7, C1QC, C3, CAB39, CACNA1E, CACNA2D2, CACNB3, CACYBP, CALM1, CAMK2D, CAMTA2, CANT1, CANX, CAPN12, CAPZA2, CARD11, CBL, CBLB, CBLL1, CBS, CBX6, CBY1, CCDC57, CCL28, CCNC, CCND1, CCPG1, CCR7, CCT4, CD160, CD1E, CD2, CD200R1, CD247, CD300A, CD3D, CD3G, CD59, CD6, CD69, CD7, CD81, CD83, CD86, CD8A, CD96, CDA, CDC16, CDC34, CDC37, CDC42SE1, CDC50B, CDIPT, CDK4, CDK6, CDK9, CDKN1B, CDKN1C, CDKN2B, CDKN2D, CDS2, CDV3, CENPB, CEP63, CETP, CFL1, CHD4, CHD7, CHN1, CHRNA10, CIAO1, CIB1, CIRBP, CKAP2, CKAP4, CLCC1, CLCN3, CLDND2, CLEC1A, CLEC4D, CLIC3, CLIC4, CLIP2, CLK4, CLN6, CLTB, CNDP2, CNFN, CNIH2, CNN3, CNOT2, CNOT3, COL9A2, COLQ, COMT, COPA, COPE, COPS6, COPS7A, COPS8, CORO1C, CORO7, COTL1, COX10, CPA3, CPNE5, CPSF4, CRAT, CRBN, CREB5, CRLF3, CRTAP, CRTC2, CRYZ, CSE1L, CSF1R, CSF3R, CSNK1E, CTDP1, CTH, CTLA4, CTSD, CTSK, CTSO, CTSW, CUL1, CUTC, CWF19L1, CX3CR1, CXCR4, CXCR6, CXXC5, CYB5R1, CYB5R2, CYB5R4, CYBA, CYFIP2, CYP27A1, CYP4F3, CYTL1, DAAM1, DAP, DAPK1, DBR1, DCK, DCP2, DCTN2, DCTN4, DDHD2, DDIT4, DDX19B, DDX46, DENND3, DENR, DET1, DEXI, DFFA, DGAT1, DGCR2, DHRS3, DHTKD1, DHX15, DIP2B, DISP1, DMAP1, DNAJA3, DNAJC3, DNAJC5, DNAJC8, DNM2, DNM3, DNMT1, DNTT, DOCK2, DOCK8, DOCK9, DOK3, DPP7, DPYSL2, DPYSL4, DSC2, DTWD2, DUSP10, DUSP19, DUT, DYNC1I2, DYNLL2, DYRK2, E2F3, E4F1, EAF2, ECHDC2, ECSIT, EDEM1, EDEM3, EEF1A1, EHD1, EI24, EID3, EIF2AK4, EIF4EBP2, EIF4H, ELK4, ELOF1, ELP3, EMP1, EMP3, ENO1, ENPP4, ENPP5, ENSA, ENTPD1, EOMES, EPHB1, EPHX2, ERCC1, ERCC5, ERGIC2, ESRRA, ETS1, EVI5L, EVL, EXOC1, EXOC6, EXOSC1, EXOSC10, EXOSC2, EXOSC6, EXTL3, F13A1, F2RL3, FAM111A, FAM3B, FAM3C, FAM43A, FAM8A1, FANCE, FASLG, FASN, FASTKD3, FBL, FBLN5, FBXO21, FBXO3, FBXO32, FBXO38, FBXO8, FCAR, FCGR1A, FCHO1, FCHO2, FCRL3, FEM1C, FEZ1, FHOD1, FIS1, FKBP11, FLII, FLOT1, FNDC3A, FNTA, FOLR3, FRY, FSTL4, FUBP1, FUBP3, FUCA2, FURIN, FYN, GAA, GAB2, GALNT12, GALNT3, GALNT6, GALT, GAPVD1, GATA3, GATAD2B, GBA2, GCA, GCH1, GEMIN4, GFOD1, GFRA2, GGA1, GGT1, GHITM, GIMAP1, GIMAP4, GIMAP6, GLCCI1, GLG1, GLO1, GLRX5, GLUD1, GM2A, GMCL1, GMDS, GMFG, GMIP, GMPR2, GNA13, GNAI2, GNAI3, GNB2, GNB4, GNG11, GNL1, GNLY, GNMT, GNPDA1, GNPDA2, GOLGA1, GORASP1, GORASP2, GP6, GP9, GPBP1, GPR162, GPR18, GPR68, GRINA, GRK6, GTF2H3, GTF3C5, GTPBP3, GTPBP4, GZMA, GZMB, GZMH, GZMK, GZMM, HAL, HARS2, HBZ, HCST, HDAC1, HEATR1, HECA, HECTD1, HECW2, HERC4, HGD, HIBADH, HIC2, HIF1AN, HIGD2A, HIRIP3, HK3, HLA-DMA, HLA-DMB, HLA-DPA1, HLA-DPB1, HLA-DQA1, HLA-DQB1, HLA-DRA, HLA-F, HMG20A, HMGN1, HMGN4, HOMER3, HOXB2, HOXB4, HOXC4, HPS3, HPS6, HSD17B12, HSD3B7, HSDL2, HSF2, HSPA5, HTATIP2, ICA1, ICAM2, ICMT, ICOS, ID2, IDH3B, IDI1, IER5, IFRD1, IFT38, IGF2BP2, IGF2BP3, IGSF6, IK, IKBKB, IKZF3, IL12RB1, IL21R, IL23R, IL2RA, IL2RB, IL32, IL4R, ING2, ING3, INPP4B, INPP5A, INVS, IPO13, IQCK, IQSEC1, IRAK2, ITCH, ITGAX, ITGB3, ITGB7, ITPK1, ITPR3, IVNS1ABP, JAK2, KBTBD3, KBTBD7, KCNA3, KCNE3, KCNG1, KCNJ15, KCNK6, KCTD2, KCTD5, KHSRP, KIAA0319L, KIAA0513, KIAA0753, KIDINS220, KIF1B, KIF27, KIF5C, KIFAP3, KIR2DL3, KLF10, KLHDC8B, KLHL21, KLHL22, KLHL3, KLRB1, KLRD1, KLRF1, KLRG1, KPNA4, KPNA6, KRIT1, LAG3, LAIR2, LAPTM5, LAT2, LBH, LBR, LCMT1, LDHA, LDLRAP1, LEFTY1, LEMD2, LETMD1, LFNG, LGR6, LHFPL2, LILRA5, LIMS2, LIN7A, LIPT1, LITAF, LLGL1, LOXL4, LPGAT1, LPIN1, LPXN, LRFN3, LRIG1, LRRC41, LRRC8A, LRRFIP1, LRRK2, LSM10, LSM2, LSP1, LST1, LTA, LTB, LUZP1, LY9, LY96, LYAR, LYPLA1, LYPLA2, LYST, M6PR, MAF1, MAFF, MAK, MAN1C1, MAN2A2, MAN2B1, MAN2B2, MAP1LC3A, MAP1LC3B, MAP2K4, MAP3K11, MAP3K12, MAP3K2, MAP3K8, MAP4K1, MAP4K4, MAPK7, MAPK8IP1, MAPKAPK2, MAPRE1, MARK2, MAT2B, MATK, MBD6, MBIP, MBNL1, MBOAT1, MBOAT2, MCM3, MCOLN1, MCOLN2, MCPH1, MCRS1, MDH2, MEFV, MEGF9, METTL9, MFGE8, MFN2, MGAM, MGAT2, MGRN1, MICAL1, MICAL2, MIF4GD, MINPP1, MKLN1, MKNK1, MKRN3, MLF2, MLLT10, MMD, MOAP1, MOCS2, MON1B, MRFAP1L1, MRPL19, MRPL37, MRPS30, MRPS6, MS4A2, MS4A7, MSH3, MTA2, MTF1, MTFMT, MTHFD2L, MTMR3, MTMR4, MTO1, MTPN, MTSS1, MVP, MXD1, MYD88, MYL6, MYO1E, MYO1F, MYO5A, MYO9B, NAALADL1, NANS, NARF, NAT10, NBN, NBPF3, NCALD, NCF2, NCF4, NCK1, NCOA7, NCR1, NDEL1, NDRG1, NDST2, NDUFA12, NEDD1, NELL2, NETO2, NEU1, NFE2L2, NFE2L3, NFIB, NFKB1, NFKBIE, NFRKB, NFYA, NIN, NIP7, NIPSNAP1, NKG7, NKIRAS2, NLRP1, NME7, NMUR1, NOL8, NPC1, NPL, NPLOC4, NR1H3, NRBP1, NRGN, NSUN4, NT5C, NT5C2, NT5M, NUBP1, NUCB1, NUDC, NUMB, NUP107, NUP214, NUP35, NUP54, NUP62, NUP88, NXT1, OCIAD2, ODC1, OGFR, OGG1, OPN3, OS9, OSBP, OSBPL11, OSBPL2, OSBPL5, OSBPL8, OSCAR, P2RX1, PACSIN1, PAFAH2, PAICS, PAK1, PAK4, PAN3, PANX2, PAPOLA, PARG, PARN, PARP1, PARP3, PARP6, PARVB, PARVG, PAXIP1, PCCA, PCMTD1, PCNP, PCTP, PDCD6, PDE5A, PDE8A, PDE9A, PDGFA, PDHB, PDLIM7, PDZD8, PEA15, PELI2, PEPD, PER2, PEX16, PEX5, PEX7, PFKFB2, PFKFB3, PGD, PGS1, PHACTR2, PHACTR4, PHC2, PHF11, PHF2, PHF20L1, PHF21A, PHIP, PHTF1, PIGC, PIK3CD, PIK3R1, PILRA, PINK1, PIP5K1B, PJA2, PLAA, PLAC8, PLAU, PLCB2, PLCH2, PLD3, PLEKHA3, PLEKHO1, PLXDC2, PMM1, PMM2, PMPCB, PNPLA8, PNPO, PODN, POGK, POLA2, POLB, POLE3, POLM, POLR2A, POLR2G, POM121, PPARG, PPFIA1, PPIA, PPIF, PPIG, PPIL2, PPIL3, PPM1G, PPM1M, PPP1R12A, PPP1R16B, PPP1R3D, PPP2R2B, PPP2R5A, PPP2R5E, PPP3R1, PPP4R1, PRAM1, PRCP, PRDM4, PRDX3, PRDX5, PREX1, PRF1, PRKCH, PRKCQ, PRKD2, PRMT5, PRNP, PROS1, PRPF4, PRPSAP1, PRR13, PSENEN, PSMB10, PSMB7, PSMC2, PSMD13, PSPC1, PTCD2, PTGDR, PTGDS, PTGER2, PTGFRN, PTGS1, PTK2B, PTP4A1, PTPN4, PTPRCAP, PTPRE, PTPRM, PUM1, PURB, PUS1, PUS7L, PYGL, PYHIN1, QPCT, QRSL1, RAB11FIP3, RAB11FIP5, RAB18, RAB24, RAB27A, RAB32, RAB33B, RAB35, RAB37, RAB5C, RAB8B, RABAC1, RABGEF1, RAD17, RAD23A, RALB, RALBP1, RALGDS, RAN, RANBP3, RAPH1, RAPSN, RASD1, RASGRP1, RASSF2, RASSF7, RBBP4, RBCK1, RBM25, RBM38, RBM7, RBP7, RCE1, RCN2, RCSD1, RECK, RER1, RERE, REV1, RFC5, RFFL, RFXANK, RGMA, RGS2, RHEB, RHOBTB1, RHOBTB3, RHOC, RHOT1, RIMS3, RIN1, RIN3, RIOK1, RMI1, RNASEH1, RNASEL, RNF10, RNF126, RNF130, RNF135, RNF141, RNF149, RNF24, RNF4, RNF40, RNF41, RNPC3, ROCK2, RORA, RPA2, RPL22, RPL27A, RPL3, RPL30, RPLP0, RPLP2, RPS15, RPS16, RPS25, RPS29, RPS5, RPS6, RPUSD2, RPUSD3, RRAGA, RRAGD, RRAS2, RSPRY1, RTN2, RTN3, RUFY1, RUNX3, RXRA, RYR1, S100A10, S100A12, S100A8, SAE1, SAFB, SAMD3, SAMM50, SASH1, SAXO6, SBK1, SCN9A, SCNN1A, SCRN1, SDF4, SDHA, SEC14L1, SEC22C, SELP, SELPLG, SEMA4A, SEMA4D, SENP2, SENP6, SERINC1, SERPINB1, SERPINE2, SERTAD2, SETBP1, SF3A3, SF3B3, SH2D1B, SH2D2A, SH3BP4, SH3BP5L, SHOC2, SIN3A, SIPA1, SIPA1L2, SIRPB1, SIRPG, SIRT4, SKAP1, SKAP2, SLAMF1, SLAMF6, SLBP, SLC12A2, SLC12A6, SLC12A9, SLC22A1, SLC24A3, SLC25A22, SLC25A28, SLC25A3, SLC25A36, SLC25A42, SLC27A3, SLC2A1, SLC2A4RG, SLC2A8, SLC35F2, SLC35H1, SLC36A1, SLC38A6, SLC3A2, SLC40A1, SLC41A3, SLC45A3, SLC45A4, SLC6A13, SLC6A6, SLC6A9, SLC9A8, SLK, SLMAP, SLU7, SMAD7, SMARCD3, SMG7, SMPD2, SNAI3, SNAPC2, SNAPC5, SNIP1, SNRK, SNRPB, SNRPB2, SNX1, SNX13, SNX15, SOCS2, SON, SP3, SPAST, SPCS2, SPHK2, SPI1, SPOCK2, SPRY2, SQSTM1, SRF, SRP9, SRPK1, SS18L1, ST3GAL4, ST3GAL6, ST6GALNAC3, ST6GALNAC4, ST8SIA1, ST8SIA4, STAMBP, STAT4, STAT5A, STAT5B, STK3, STK39, STK40, STRN3, STX10, STXBP2, STXBP5, SUCLG1, SUCLG2, SUGT1, SULT1A1, SULT1A2, SUPT4H1, SUPV3L1, SURF1, SUSD1, SVIL, SYK, SYNJ1, SYPL1, SYT11, SYTL2, TACC3, TAF1A, TAF1B, TALDO1, TAPBP, TAPBPL, TARP, TBC1D10A, TBC1D14, TBC1D19, TBC1D20, TBC1D7, TBXAS1, TCEA1, TCFL5, TCIRG1, TCTA, TDP1, TDRD1, TEAD2, TES, TESK2, TFPI, TGFA, TGFBR3, TGFBRAP1, TGIF1, THAP1, THBD, THOC5, TIGD5, TIMP2, TIPE1, TJAP1, TJP2, TK1, TKT, TLE2, TLE3, TLE4, TLK1, TLR1, TLR4, TLR5, TLR6, TM2D1, TM2D2, TM7SF2, TM9SF1, TMCC3, TMED10, TMED3, TMED4, TMEM126B, TMEM134, TMEM14A, TMEM17, TMEM41A, TMEM45B, TMEM62, TMEM79, TMEM87A, TMEM88, TMOD3, TMPO, TNFAIP2, TNFAIP8, TNFRSF10B, TNFRSF18, TNFRSF1A, TNIP1, TNIP3, TOB1, TOLLIP, TOMM22, TOMM34, TOPORS, TOR1A, TOR1B, TOR2A, TOX, TP53BP2, TP53I11, TP53I3, TP53INP1, TPM2, TPP2, TRA2A, TRAF1, TRAF3IP3, TRAFD1, TRAK2, TRAPPC6B, TREML1, TREML2, TRIB1, TRIM21, TRIM24, TRIM25, TRIM4, TRIM56, TRIM6, TRIM68, TRIM7, TRIP12, TRMU, TRPM4, TRPM6, TSC22D4, TSPAN18, TSPAN3, TSPAN31, TSPAN32, TSPYL1, TSPYL4, TTC16, TTC4, TTF2, TTL, TTLL4, TTN, TUBB, TUBB2A, TUBE1, TXLNA, TXNL4B, TXNRD1, TYROBP, UAP1, UBA2, UBAP1, UBAP2L, UBE2D4, UBE2J1, UBE2N, UBE2R2, UBE3B, UBE4A, UBE4B, UBIAD1, UHRF2, UNC13D, UPF2, UPK3B, USF2, USP10, USP16, USP8, UST, VAMP3, VAPA, VCP, VDR, VEZT, VHL, VIPR1, VNN1, VPS16, VPS29, VPS35, VPS37B, VPS4A, WAC, WASF2, WBP2, WBP4, WDR1, WDR25, WDR4, WIPF1, WIPI1, WSB2, XBP1, XKR6, XKR8, XPO6, XRCC2, XRCC6, XRN1, XYLT2, YES1, YIPF1, YIPF3, YOD1, YPEL5, YRDC, YWHAQ, ZBTB17, ZC3HAV1, ZCCHC17, ZCCHC8, ZCCHC9, ZDHHC12, ZDHHC13, ZDHHC17, ZDHHC18, ZFAND3, ZFP36L2, ZFP37, ZFP90, ZFYVE16, ZFYVE27, ZHX3, ZMAT3, ZMYM6, ZNF22, ZNF3, ZNF317, ZNF329, ZNF33A, ZNF341, ZNF346, ZNF394, ZNF395, ZNF438, ZNF502, ZNF532, ZNF580, ZNF585A, ZNF598, ZNF615, ZNF627, ZNF655, ZNF669, ZNF671, ZNF682, ZNF683, ZNF692, ZNF700, ZNF74, ZNFX1, ZSWIM1
Column: 8771129.f3.xlsx-MRresult-id_exposure; 8771129.f3.xlsx-MRresult-exposure

Paper: PMC12356670 (part 1 of 3)
